Paper: PMC12872451
Source: Rummagene, which extracts columns of genes from supplementary tables. Genes are given as human symbols even where the study used another organism, and not in the table's order.

Column: 41586_2025_9811_MOESM3_ESM.xlsx-Supplementary_Data_File_6-Gene
Genes (8): HBB APOL1 ACKR1 OCA2 HERC2 MCM6 SLC45A2 SLC24A5

Column: 41586_2025_9811_MOESM3_ESM.xlsx-Supplementary_Data_File_10-Gene_symbol
Genes (416): UPK1A TCF20 CUTA AHNAK HERC5 FTCD DOCK8 ME2 ZNF598 MYO15B SLC3A2 PIGZ HDAC10 SLC5A9 DNAH11 BAP1 PRDM10 CCDC102B PSMG4 TRIM66 TDRD5 SPAG5 HTT ZNF501 PPEF2 ZNF816 SPTA1 SLC25A45 ZNF502 ZCCHC14 C11orf16 SLC12A1 EVI5 HR ZNHIT2 MEDAG VIT MOGS TTC6 COL4A2 RNF181 ZNF417 MTHFD1 ZSWIM2 DEF8 STARD9 CR1L ZNF572 NHEJ1 TLE5 SCAF11 ITIH4 ADAP1 BOD1L2 PTPRB SLC26A11 GUCA1C SAMHD1 AKNA DTL CWF19L2 RFNG VAV3 NFASC KRTAP5-9 EYS LOXL2 DNAH2 PCDHGB2 MUC5B INTS9 TTN LAG3 ABHD1 C10orf62 DST ITGB4 CCT6B SPI1 YEATS2 PGM1 MUTYH ZNF177 SH2D4A NUTM1 TAS2R31 DHRS2 NOP14 HYAL2 TTLL10 ADSL NMUR2 GGT6 ZNF99 PRR14 TP53BP1 CYP4F8 MUC4 MYOCD GCSH SCAP PLA2G4F CCDC38 SLC16A6 TASOR2 SPATA1 GBA3 FGB KIF26B FAAP100 MRTFA ABCC6 CFAP46 SPAG9 EXO1 CD300LG CNPPD1 JMJD1C PCNT CARF CAPN15 ZSCAN10 TTLL5 CCDC91 RPL3 SETD5 ICAM3 DMBT1 SEMA5B PTPRC PIEZO1 GLP2R KIAA1549L SLC39A4 IFNL2 EPOP ADAM18 GJD4 SLC6A4 VOPP1 MARCO DCHS1 ZNF891 CEP192 TEP1 FBRSL1 NAA38 SLITRK1 DSC3 IDUA RICTOR RABL6 FXYD3 TBX1 NACAD SV2C SEC16B PPP1R15A TMEM202 USH2A FABP6 KRTAP4-8 KLLN TNRC18 NLRP2 PLD2 ZNF530 MEIS3 OR1D2 MRPL53 SULT1A2 PRSS21 SIX5 ZNF77 CD180 CRACR2A MIA2 SPATA31F3 NSMCE1 TCHH TMPRSS2 RASA1 TBCCD1 FHIP1B C3 FRMD8 FAT2 SENP2 VWF LIPC FGD2 BIRC6 ASCL3 MAST4 KIAA0586 MMP20 GPAA1 CIMIP2A MANSC4 FAM151A GLDC POM121 IRAK1BP1 PTBP1 RIPK4 CSGALNACT1 SH2B3 ADRB3 RALY CCDC30 TECTA DENND1C MROH5 CYBRD1 ITPR1 SPAG1 HSCB ALAD TNFSF15 FOLH1 SLFN13 GSR ZNF726 NCLN WDR45B KDM3B FBXW5 SIGLEC1 KCNC4 ALPK1 MAPK8 ANKS6 CCND2 BLTP1 C1orf159 MAP3K14 SLC35C1 C1RL RAD51AP2 CCDC15 ENDOG CDC27 EDEM3 ELOA2 NOP16 ZNF442 NSUN4 PMEPA1 LSP1 MFSD12 KANK1 FCGBP ZNF420 FPR1 BMPR1A DNAH10 CNGA3 DRC10 SFTPB CXCR1 TGS1 HMGXB3 PRSS41 COX7B2 EP400 ALMS1 GREB1 KIF18A KRTAP10-1 PRPF18 TDRD12 ADAMTS15 GPLD1 KRTAP11-1 PRPSAP1 TSGA10IP ZNF106 ZNF763 BMP4 TEX2 ASAH1 FAIM MMP9 LMNB2 APOBR TMCC1 NCOA6 RSPH1 SMG1 UVSSA TOP1MT HK2 TPGS2 TMC2 KIF15 SLC12A8 MIIP IGFN1 LOC400499 CSNK1G2 HLA-C GPALPP1 IL10RA KIAA1755 CAPN5 OSBPL6 NBAS POLN POU4F2 IPO5 OR52L1 AMER3 CASP5 GPT OR1K1 INTS8 HLA-E CLN5 COL23A1 CAMKK2 FAAH CEMIP PSMD13 PCDHGB7 CCDC50 MPL ADAMTS8 RYR3 PTCD2 SON MIA3 MYBBP1A COQ8A SLF2 GPR137C PALLD SHANK2 VCAN MEPE DNHD1 LRTM2 CTAGE1 NEK6 ANKK1 PTPN4 AARSD1 BCL2A1 ACAA1 MICALL2 TOP6BL KCNV2 TTC22 ACTL9 DMWD GREB1L CMYA5 TOGARAM2 KCNAB2 ZNF25 AHR DISP1 HERC6 CDH16 KRTAP24-1 DUOX1 ZNF492 LAMA5 DMRT3 RAMAC IZUMO4 MEIOSIN OR5K4 SPOCD1 MRPL49 PRKCH SYNE2 LOXHD1 PPIC PRKCSH NINJ1 AGXT MUC13 ERI1 GJA8 VEZF1 DNAH1 NOTO SPATA31F1 ZNF568 OR5B3 OR4C46 C15orf40 OR5B2 STAB2 TCHP DNAJC11 LYPLA1 NHERF4 PROM2 SREBF2 SSH2 PTPN6 NOVA1 PLPPR3 TTF1 OR5B17 ARRDC1 COL27A1 SIGLEC9 ELP2 SPIDR SLX4 PHLPP1 EVC2 IFI44L PRAMEF2

Column: 41586_2025_9811_MOESM3_ESM.xlsx-Supplementary_Data_File_14-Unnamed_11
Genes (5): SLC39A4 UVSSA PRPF18 CD180 DTL
